Paper: PMC9019296
Source: Rummagene, which extracts columns of genes from supplementary tables. Genes are given as human symbols even where the study used another organism, and not in the table's order.

Column: fimmu-13-849694.nxml--IUIS_class
Caption: that require further immunological functional studies to support a disease phenotype–genotype correlation in humans (**Table 4**)  Summary of the identified genotype of IEI cohort shown in categories of IUIS, unclassified IEI, and potentially disease-causing variantsIaADAJAK3RAG1DCLRE1CCD3ENHEJ1IL2RGIbCIITARFX5RFXANKMSNMAP3K14CD40LGSTK4IIaATMCHD7IIbSTAT3SPINK5TTC7ATTC37IIIaBTKCD79AIVaRAB27AAP3B1AP3D1PRKCDIVbLRBAIL2RAFOXP3XIAPVac.183_184delinsCTVbCYBAVIaIFNGR2STAT1IL17RCVIbIL12RB1TYK2Unclassified IEIDIAPH1ZNFX1Potential IEIEBF3
Genes (39): CD3E, FOXP3, EBF3, STAT3, CD79A, TYK2, CHD7, ZNFX1, LRBA, SKIC3, RFXANK, CYBA, CD40LG, JAK3, ATM, DIAPH1, IL12RB1, STAT1, BTK, RAG1, IL2RA, MAP3K14, AP3B1, IL17RC, SPINK5, XIAP, DCLRE1C, MSN, TTC7A, AP3D1, STK4, PRKCD, ADA, NHEJ1, IFNGR2, RAB27A, CIITA, RFX5, IL2RG
